Paper: PMC3572363
Gene lists read by software from the paper's tables and supplementary files (Rummagene). Names were converted to human gene symbols, whatever the organism studied; row order is not kept.

Column: v1.xml-Table_2-Gene_s_in_region
Genes (6): CXCL12 LDLR MIA3 PCSK9 PHACTR1 WDR12
